Source: Rummagene, which extracts columns of genes from supplementary tables. Genes are given as human symbols even where the study used another organism, and not in the table's order.

Genes (79): ANKRD28, AQP5, ARHGAP24, ARL3, AXIN2, BST2, CADM1, CAMK1D, CILK1, CLXN, CSRNP1, DLG2, DYSF, EFCAB10, EXOC5, FABP1, FARP1, FBLIM1, FGFR4, FRZB, FUZ, FXYD2, FYCO1, GNB5, GOLM2, GRK3, HACD4, HECW2, HHAT, HINT2, IFT172, IFT74, IGFBP6, IHH, IP6K2, KIF5B, LGALS3, LGALS4, MUC20, MYADM, MYO18A, NGEF, NHERF1, NHERF2, PCM1, PDZK1, PIK3R1, PIK3R2, PKIG, RAB10, RANBP3L, RCC1L, RHOU, S100A13, S100A4, S100A5, S100P, SEC14L3, SEC62, SLC49A4, SMAD4, SMTNL2, SNX17, SNX2, SNX4, SNX5, STARD10, STX1B, SYNGR1, SYT13, SYTL2, TGFBR3, TKFC, TMEM205, TSPAN8, UNC5C, VAMP1, VAPB, VPS37D
Column: NIHMS386142-supplement-10.xls-Graphs-Gene
Caption: set of 99 upregulated genes was selected for secondary validation by qPCR (Figure S2, **Table S1**)

Genes (41): ARHGAP24, BST2, CLDN2, DYSF, FABP2, FARP1, FBLIM1, FGFR4, FRZB, FXYD2, FYCO1, GNB5, GRB7, IFT172, IGFBP6, IHH, LGALS4, NGEF, NHERF1, NHERF2, PDZK1, PKIG, RAB27A, RAB27B, RAB3B, RHOU, S100A4, S100A5, SEC14L3, SMTNL2, SNX2, SNX4, SNX5, STARD10, SYNGR1, SYT13, SYTL2, TGFBR3, TKFC, UNC5C, VPS37D
Column: NIHMS386142-supplement-11.xls-Plate1-Gene
Caption: including the known polarity regulators Claudin-2 (CLDN2) and Wrch-1 (RHOU) as internal controls13,14(Figure 1B; **Table S2**)

Genes (39): ARHGAP24, BST2, CDH16, CLDN2, DYSF, FABP1, FARP1, FBLIM1, FGFR4, FRZB, FXYD2, FYCO1, GNB5, GRB7, IFT172, IGFBP6, IHH, LGALS4, MAPK8IP1, NGEF, NHERF1, NHERF2, PDZK1, PKIG, RHOU, S100A4, S100A5, SEC14L3, SMTNL2, SNX2, SNX4, SNX5, STARD10, SYNGR1, SYT13, SYTL2, TKFC, UNC5C, VPS37D
Column: NIHMS386142-supplement-12.xls-Sheet1-siRNA
Caption: 14 genes previously uncharacterized to be required for this process (Figure 1B–C, green stars; **Table S3**)

Paper: PMC3433678
